Paper: PMC8795900
Source: Rummagene, which extracts columns of genes from supplementary tables. Genes are given as human symbols even where the study used another organism, and not in the table's order.

Column: fcell-09-716853.nxml--CD_cluster_of_differentiation
Caption: was achieved via in vitro phenotypic assays assessing the expression of specific cell markers (**Table 4**)  Markers differentially expressed by MSCsCD3CD9CD10CD11aCD11bCD13CD14CD15CD16CD19CD29CD31CD34CD35CD36CD38CD40CD44CD45CD49aCD49bCD49cCD49dCD49eCD50CD51CD54CD58CD55CD56CD61CD62eCD62LCD68CD71CD73CD79CD80CD86CD90CD91CD102CD104CD105CD106CD117CD120aCD120bCD121aCD124CD133CD134CD140aCD140bCD144CD146CD164CD166CD200CD252CD221CD271CD274SSEA-4STRO-1MSCA-1HLA-ABCHLA-DRHLA-G
Genes (51): VCAM1 CD36 LRP1 CDH5 ALCAM CD34 IL4R TNFSF4 CD274 ICAM3 CD38 CD55 CD164 TFRC CR1 CD86 ICAM2 HLA-G CD80 NT5E PECAM1 CD68 TNFRSF1B ITGB3 CD44 CD19 ITGA1 CD14 ITGB1 PTPRC MCAM NGFR IGF1R THY1 CD40 PROM1 CD58 ITGA5 ANPEP ITGB4 SELL CD9 TNFRSF1A ITGAV MME CD200 ICAM1 TNFRSF4 KIT NCAM1 FUT4
